Paper: PMC9104881
Source: Rummagene, which extracts columns of genes from supplementary tables. Genes are given as human symbols even where the study used another organism, and not in the table's order.

Column: ijms-23-05261.nxml--Genes
Caption: II (TaKaRa, Dalian, China, #RR820B). The primer pair sequences for qPCR are listed in **Table 2**  qPCR primer sequencesACTA2FN1CTGFTIMP1COL1A1COL1A2COL2A1COL3A1HAS1HAS2HAS3HYAL1HYAL2HYAL3IL6CXCL8CXCL1CCL2CCL5GAPDH
Genes (20): COL2A1, CCL5, HAS3, COL3A1, ACTA2, HYAL3, HAS1, HYAL2, COL1A1, HYAL1, GAPDH, HAS2, CCL2, CCN2, IL6, CXCL8, TIMP1, FN1, COL1A2, CXCL1
